Gene lists read by software from the paper's tables and supplementary files (Rummagene). Names were converted to human gene symbols, whatever the organism studied; row order is not kept.

Genes (2069): A2M, AACS, AARS2, ABCA10, ABCA2, ABCA5, ABCB1, ABHD1, ABHD14A-ACY1, ABHD17A, ABLIM2, ABR, ABTB2, ACAD11, ACADS, ACADVL, ACKR3, ACKR4, ACOT11, ACOT4, ACP7, ACSS1, ACTL10, ACTR3C, ADAM8, ADAM9, ADAMTS10, ADAMTS13, ADAMTS17, ADAMTS6, ADAP1, ADARB1, ADARB2, ADCK1, ADCK2, ADCY2, ADGRG1, ADGRG5, ADGRG6, ADIPOR2, ADM, ADRB1, ADRB2, ADSS1, AFAP1L2, AGAP5, AGAP9, AGO1, AGO4, AGPAT4, AGTRAP, AHCTF1, AHDC1, AIMP2, AIRIM, AJM1, AK1, AKAP17A, AKIRIN2, AKNA, AKT3, ALDH2, ALYREF, ANAPC1, ANAPC4, ANG, ANKAR, ANKFY1, ANKIB1, ANKLE2, ANKRD27, ANKRD35, ANKRD40, ANKRD6, ANKRD9, ANKS1A, ANKS3, ANO8, ANTKMT, AOAH, AP2A1, AP2A2, AP3D1, AP4S1, APBA3, APOA1, APOBEC3G, APOM, ARAP2, ARAP3, ARB2A, ARHGAP18, ARHGAP19, ARHGAP35, ARHGAP39, ARHGEF10, ARHGEF12, ARHGEF18, ARHGEF28, ARHGEF35, ARID1A, ARL3, ARMC2, ARMC7, ARMC9, ARMH3, ARPIN, ARPP19, ARPP21, ARRDC4, ARRDC5, ARSD, ARSG, ARSK, ASB2, ASCL2, ASIC3, ASMTL, ASPHD2, ASPRV1, ATAD3C, ATE1, ATF1, ATF4, ATF5, ATG10, ATG16L1, ATG2A, ATG5, ATL1, ATMIN, ATN1, ATOSA, ATOSB, ATP11A, ATP13A1, ATP13A2, ATP2B4, ATP2C1, ATP7A, ATP8A1, ATRN, ATXN1, ATXN1L, ATXN7L2, ATXN7L3, AUH, AUTS2, AVPI1, B3GALNT1, B3GALNT2, B3GALT6, B3GAT1, B3GNT5, B3GNT7, B4GALNT4, B4GALT4, B4GALT5, B4GALT6, BAD, BAHD1, BAIAP3, BANP, BAP1, BATF3, BBC3, BCAT2, BCL10, BCL11A, BCL2A1, BCL2L2, BCL6, BCL7C, BCL9L, BCLAF3, BCR, BEX1, BEX5, BFSP1, BIK, BLOC1S1, BLOC1S3, BLTP1, BLTP3B, BLZF1, BMERB1, BMP8B, BNC2, BOLA2, BORA, BORCS6, BRAF, BRCA1, BRCA2, BRD1, BRF2, BRIP1, BRPF1, BTBD17, BTBD2, BTBD3, BTG3, BTK, BUB1B, C11orf24, C11orf65, C11orf68, C11orf71, C12orf42, C12orf60, C12orf75, C13orf46, C15orf62, C16orf95, C17orf107, C17orf58, C19orf12, C19orf44, C19orf47, C1QA, C1QTNF12, C1R, C1orf141, C1orf21, C22orf15, C2CD3, C2CD4D, C2orf76, C4orf50, C5orf34, C6orf136, C6orf163, C6orf89, C7orf25, C8G, C9orf40, CAAP1, CABLES2, CACNA1A, CACNA2D2, CACNB3, CAD, CALCB, CALHM2, CALHM6, CAPN12, CAPN3, CAPS, CARNS1, CASTOR1, CASTOR2, CATSPERG, CATSPERH, CAV1, CBFA2T3, CBLB, CBX4, CBX8, CBY1, CCDC102A, CCDC102B, CCDC112, CCDC121, CCDC138, CCDC14, CCDC15, CCDC152, CCDC154, CCDC180, CCDC25, CCDC27, CCDC50, CCDC59, CCDC71L, CCDC77, CCDC86, CCDC88B, CCL3, CCL3L1, CCL4, CCL4L2, CCL5, CCNY, CCNYL1, CCPG1, CCZ1B, CD160, CD19, CD200, CD244, CD300LB, CD320, CD58, CD63, CD70, CD72, CD74, CD81, CD8A, CD8B, CD8B2, CD99, CDA, CDADC1, CDC14B, CDC34, CDC42EP2, CDC7, CDCA5, CDH23, CDH24, CDHR1, CDK17, CDK19, CDK2AP2, CDK5RAP2, CDK7, CDKN1A, CDKN2A, CDKN2B, CDKN2D, CDON, CDT1, CDV3, CEACAM21, CEBPB, CELSR2, CELSR3, CEND1, CENPB, CENPE, CENPN, CEP112, CEP152, CEP164, CEP295, CEP78, CEP89, CERCAM, CERK, CERS4, CES1, CETN3, CFAP119, CFAP263, CFAP45, CFAP73, CFH, CGRRF1, CH25H, CHI3L2, CHIC2, CHLSN, CHMP4B, CHN2, CHPF2, CHST12, CHSY1, CHTF18, CHUK, CIB2, CIBAR1, CIMIP5, CINP, CIPC, CISD3, CKLF, CLBA1, CLCF1, CLDN15, CLDND2, CLEC12A, CLEC2B, CLEC3B, CLEC7A, CLIC1, CLIC2, CLIP1, CLIP2, CLSPN, CLTB, CLTCL1, CMC1, CMIP, CMKLR1, CMTR2, CNBD2, CNFN, CNNM4, CNOT1, CNOT6, CNOT6L, CNR2, CNTNAP1, COA7, COG3, COG7, COL15A1, COL24A1, COL4A4, COLGALT2, COMMD5, COMMD7, COPS8, COQ2, COX19, COX6B2, CPA3, CPD, CPEB2, CPLANE1, CPLANE2, CPNE5, CPPED1, CPQ, CPT1C, CPTP, CRABP2, CRACR2B, CRAMP1, CROCC, CRPPA, CRTAM, CRYBA4, CRYGD, CRYGS, CSNK1D, CSNK1E, CSNK2A2, CST3, CST7, CSTA, CSTF3, CTBP2, CTDNEP1, CTNNBIP1, CTPS2, CTSC, CTSF, CTSV, CTSW, CUBN, CXADR, CXCR1, CXCR6, CXXC4, CXorf38, CYBA, CYP1B1, CYP2F1, CYP46A1, CYRIA, CYRIB, CYSLTR2, CYTH4, CYTL1, DBF4B, DBN1, DCAF1, DCAF16, DCAF17, DCBLD1, DCDC2B, DCP1B, DCPH1, DCST1, DCTD, DCTN1, DDAH1, DDIT3, DDR1, DECR2, DEF8, DEGS2, DENND10, DENND3, DGKD, DGKK, DGKQ, DHCR24, DHCR7, DHDH, DHFR2, DHRS12, DHX34, DHX35, DHX38, DHX58, DHX8, DIAPH2, DIP2A, DIP2C, DKK3, DLC1, DMKN, DMPK, DMWD, DMXL1, DNAAF11, DNAAF2, DNAI2, DNAJC1, DNAJC25, DNAJC27, DNLZ, DNTT, DOCK6, DOK4, DONSON, DORIP1, DOT1L, DPH1, DPP9, DPY19L1, DPY19L2, DPY19L3, DRC4, DRC9, DRG1, DSCC1, DTHD1, DUSP10, DUSP12, DUSP2, DUSP28, DUSP6, DVL1, DVL3, DYNC2H1, DYNC2I2, DYNLL2, DYRK1A, DYRK1B, E2F3, E4F1, EAF1, EAF2, EBF4, ECI1, ECM1, ECSCR, ECT2, EDARADD, EDDM13, EFCAB5, EFCAB8, EFEMP2, EFHB, EFHD1, EFHD2, EGR2, EHBP1L1, EID2B, EIF2B5, EIF2S3B, EIF4E3, EIF4EBP2, EIF5A2, ELAC1, ELMO3, ELOA, EMC9, EME1, EME2, EML5, EML6, ENC1, ENG, ENHO, ENO2, ENPEP, ENPP5, EOMES, EPB41L4A, EPHX1, EPM2A, EPN2, EPOP, EPS8L1, EPSTI1, ERBB2, ERCC6L, EREG, ERF, ERMAP, ERO1B, ETV1, ETV2, ETV3, ETV7, EVC2, EVI5L, EXO5, F2R, F8A3, FAAP100, FABP5, FAH, FAIM, FAIM2, FAM111A, FAM111B, FAM131A, FAM131B, FAM168A, FAM174C, FAM193A, FAM199X, FAM20B, FAM217B, FAM227B, FAM76A, FAM78A, FAR1, FASLG, FASTKD3, FBXL18, FBXL6, FBXO10, FBXO11, FBXO15, FBXO2, FBXO30, FBXO42, FBXO5, FCAR, FCGR2B, FCGR3A, FCGR3B, FCHO2, FCRL1, FCRL3, FCRL6, FCRLB, FDXR, FECH, FEN1, FERMT2, FEZ1, FGD2, FGFBP2, FGL2, FGR, FHAD1, FHIP2A, FHL3, FICD, FIZ1, FKBP1B, FKBP7, FKBP8, FLNA, FLOT1, FLT4, FLVCR1, FMNL1, FMR1, FOCAD, FOSL1, FOXA3, FOXC1, FOXD1, FOXD2, FOXO3, FOXO4, FPR1, FRAT2, FRMPD3, FRRS1, FTSJ1, FUBP3, FUCA2, FUT4, FYN, GABARAPL1, GABPA, GADD45A, GADD45B, GAK, GAL3ST2, GALC, GALNT1, GALNT11, GALNT3, GALNT4, GALNT8, GAS7, GASK1B, GATA6, GATD1, GBA2, GBP3, GCAT, GCDH, GCLC, GCLM, GCNT2, GCSAM, GDF9, GDPD1, GEN1, GFI1, GFOD2, GGA3, GHDC, GID4, GIGYF1, GIPR, GIT1, GLB1L2, GLIPR1, GLRX5, GLTPD2, GLUL, GMPPA, GNAO1, GNAS, GNAZ, GNB1, GNB1L, GNB2, GNB3, GNGT2, GNLY, GNPTAB, GOLGA7B, GOLGA8N, GOLGA8O, GOLGA8R, GOLT1B, GORASP1, GPAM, GPR137B, GPR141, GPR153, GPR174, GPR35, GPR65, GPT2, GRAMD4, GRK2, GRM2, GSDMA, GSE1, GSPT1, GSTM4, GTF2A1, GTF2E2, GTF3C5, GTPBP1, GUK1, GZF1, GZMA, GZMB, GZMH, GZMK, GZMM, H2AC12, H2AC13, H2AC15, H2AC17, H2AC18, H2AC19, H2AC25, H2AC4, H2AC8, H2BC17, H2BC18, H2BC3, H3C12, H3C13, H3C6, H4C12, H4C2, H4C4, H4C9, HAGHL, HAUS8, HAVCR1, HCN2, HCST, HDAC9, HDGFL3, HEATR5A, HEATR9, HECTD2, HEG1, HENMT1, HERPUD2, HES6, HEXIM2, HGH1, HGSNAT, HINT3, HIP1, HIP1R, HIPK1, HIRIP3, HIVEP3, HLA-DOB, HLA-DPA1, HLA-DPB1, HLA-DQA1, HLA-DQA2, HLA-DQB2, HLA-DRA, HLA-DRB1, HLA-DRB5, HLCS, HLF, HMGB3, HMGCR, HMGN5, HMMR, HNRNPD, HOPX, HOXA3, HOXA4, HOXB3, HOXB4, HOXB5, HOXB7, HOXC4, HOXC5, HPGD, HPS1, HS3ST3B1, HSD17B1, HSD17B14, HSD3B7, HSFX2, HSPA1A, HSPA1B, HSPA5, HTRA2, HTT, HYOU1, ICAM1, ICE1, IDNK, IER2, IER5L, IFFO2, IFI27L2, IFITM10, IFITM2, IFNLR1, IFRD1, IFT172, IFT22, IFTAP, IGFBP3, IGL, IKZF2, IKZF3, IL10, IL15RA, IL18BP, IL1RN, IL20RB, IL21R, IL23R, IL40, IMPA2, ING2, INHBB, INIP, INKA1, INO80, INPP1, INPPL1, INSRR, INTS6, INTS6L, INTS7, INTS9, IQCJ-SCHIP1, IQCN, IQGAP1, IRAK2, IRAK3, IRF4, IRF7, ISG20L2, ISOC2, ITGA1, ITGA10, ITGA2B, ITGA3, ITGAD, ITGAE, ITGAL, ITGAM, ITGAV, ITGB4, ITGBL1, ITPKA, ITPKC, ITPRIPL1, JADE2, JAG2, JAKMIP1, JAZF1, JMJD4, JMJD6, JMJD7-PLA2G4B, JOSD1, JSRP1, JUND, KATNB1, KBTBD2, KCMF1, KCNK12, KCNMB1, KCNMB4, KCTD1, KCTD18, KCTD2, KCTD21, KCTD6, KDM3B, KIAA0930, KIAA1191, KIAA1671, KIF13B, KIF19, KIF1B, KIF21A, KIF23, KIF3A, KIF3C, KIFC2, KIFC3, KIN, KIR3DL1, KIR3DL2, KITLG, KLF1, KLF11, KLF16, KLHDC10, KLHL23, KLHL3, KLHL35, KLHL4, KLRC2, KLRC3, KLRC4, KLRC4-KLRK1, KLRD1, KLRG1, KLRK1, KMT5A, KMT5B, KNTC1, KPNA5, KRABD2, KRABD4, KRTAP16-1, KSR1, KYAT1, L3MBTL3, LAG3, LAIR2, LAMA2, LANCL2, LARP1B, LARP4B, LATS2, LBX2, LCA5, LCAT, LCN12, LDHC, LENG1, LEPROT, LGALS1, LGALS9C, LGR4, LGR6, LHFPL2, LIAT1, LILRA4, LILRB1, LILRB2, LILRB3, LIMD1, LIN7B, LITAF, LLGL2, LMBRD2, LNP1, LOC102724594, LPCAT1, LPP, LRATD2, LRFN1, LRFN2, LRRC45, LRRC57, LRRN1, LSM10, LSM14B, LTB4R, LTB4R2, LTBP4, LXN, LY86, LYAR, LYN, LYSMD1, LYST, LZTR1, MACROD1, MACROH2A2, MAD2L2, MAF, MAFB, MAFK, MAGED4B, MAGEE1, MAGOH, MAK16, MAMSTR, MANBAL, MANEAL, MAP10, MAP2K6, MAP3K10, MAP3K15, MAP3K3, MAP3K6, MAP3K8, MAP4K1, MAP4K5, MAP6D1, MAP9, MAPK1, MAPK13, MAPK9, MAPKAPK2, MARK4, MAST2, MAST3, MATK, MATN1, MATN4, MAZ, MBP, MCF2, MCM7, MCM9, MCOLN2, MCTP1, MCU, MDK, MED13, MED20, MED21, MED22, MED24, MEF2D, MEIOC, MEIS2, MESP1, METRN, METRNL, METTL25B, MEX3C, MFAP2, MFN2, MFSD6L, MGARP, MGAT4B, MGST1, MICAL2, MIDN, MIEF2, MIGA2, MINDY2, MISFA, MISP3, MKRN3, MLF1, MLLT6, MLYCD, MMAA, MMP23B, MMP24OS, MMP25, MOCOS, MORN1, MOSPD2, MPND, MPST, MPZL2, MR1, MRM3, MROH8, MRPL10, MRPL41, MRPL54, MRPS28, MS4A6A, MSANTD3, MSC, MSH5, MSL1, MSRA, MSRB1, MSRB3, MSS51, MSTO1, MT-CO1, MT1E, MT2A, MTARC1, MTCL2, MTFMT, MTFP1, MTFR2, MTIF2, MTMR12, MTMR9, MTSS1, MTURN, MUS81, MVB12B, MVD, MXD4, MXRA7, MYB, MYD88, MYH10, MYL11, MYO1C, MYO1F, MYO3B, MYO6, MYO9B, MYOF, MYORG, MYOT, MZB1, N4BP1, NAA50, NAA60, NAB1, NABP1, NAGA, NAMPT, NANOS3, NAP1L3, NAP1L5, NARS2, NATD1, NBEAL2, NBPF12, NBPF20, NCALD, NCAPG, NCKAP1, NCOA6, NCOR2, NCR3, NDFIP2, NDRG1, NDUFAF6, NDUFAF7, NEB, NEDD8-MDP1, NEFM, NEK6, NEK8, NELFE, NENF, NEO1, NEURL1, NEURL2, NF1, NFKBIE, NHLRC3, NHSL2, NIBAN1, NICOL1, NIPSNAP3A, NIPSNAP3B, NKG7, NKX2-3, NLGN3, NLRC4, NLRX1, NMB, NME8, NOL3, NOL6, NOMO1, NOTCH4, NPC1, NPHP3, NPHP4, NPIPA2, NPIPA5, NPIPB12, NPIPB2, NPIPB7, NPM2, NPR2, NPTX1, NPTXR, NR1D2, NR1H3, NR4A1, NR4A3, NRG2, NRG4, NRROS, NSD1, NSDHL, NSUN3, NT5C, NT5M, NUAK1, NUDT14, NUDT17, NUDT8, NUFIP1, NUGGC, NXF3, OASL, OCLN, ODC1, OR3A2, OR52N4, ORC3, OSGIN2, OSMR, OTOF, OTUD5, OTUD7A, P2RY11, P2RY14, P3H1, PABIR2, PACC1, PACSIN1, PAFAH2, PAK6, PALLD, PALM2AKAP2, PAN3, PANO1, PAQR4, PAQR6, PARD6G, PARP12, PARP15, PARP3, PATL2, PAXX, PBX1, PCBP4, PCDHGA3, PCNX2, PCSK4, PDCD1, PDCD11, PDCD1LG2, PDE5A, PDF, PDGFD, PDGFRB, PDK4, PDLIM1, PDZD11, PDZD4, PDZD8, PEA15, PEAK3, PELI2, PEX11G, PGAP6, PGBD1, PGBDF, PGPEP1, PHETA1, PHF10, PHF19, PHGDH, PHKA2, PHLPP1, PHYH, PI4K2B, PICALM, PIDD1, PIERCE2, PIEZO1, PIF1, PIGH, PIGO, PIGW, PIK3AP1, PILRB, PIP4K2A, PITPNA, PITPNC1, PJVK, PKD1, PKN3, PKP3, PKP4, PLA2G6, PLAAT2, PLAAT3, PLAGL2, PLBD1, PLBD2, PLCB1, PLCD1, PLCD3, PLCH2, PLD2, PLEK, PLEKHA5, PLEKHF1, PLEKHG3, PLEKHO2, PLGLB1, PLOD1, PLPP4, PLPP5, PLSCR1, PLXND1, PNLDC1, PNMA5, PNPLA6, PNPLA8, POC1A, POFUT1, POFUT4, POGLUT2, POLQ, POLR3A, POM121C, POMGNT1, POP1, POU2AF1, PPAN-P2RY11, PPM1A, PPM1F, PPM1L, PPP1R12C, PPP1R14C, PPP1R16B, PPP1R26, PPP1R2B, PPP1R2C, PPP1R8, PPP1R9B, PPP2R5A, PPP2R5C, PPP4R1, PRADC1, PRAG1, PRAM1, PRDM1, PRDM16, PRDM4, PRDM5, PREB, PRELID2, PREP, PREX1, PRIM2, PRIMPOL, PRKAB2, PRKACA, PRKACB, PRKAR2B, PRKCB, PROB1, PROCR, PROK2, PROSER3, PRR11, PRR14, PRR29, PRR5, PRR5L, PRRC1, PRSS12, PRSS23, PRSS36, PRSS53, PRTFDC1, PRTN3, PRX, PRXL2C, PSAT1, PSD, PSRC1, PTCH1, PTCH2, PTDSS2, PTER, PTGDR, PTGER3, PTGES, PTGR3, PTMS, PTPN11, PTPN12, PTPN14, PTPN22, PTPN23, PTPN7, PTPRA, PTPRE, PTPRG, PTPRJ, PTPRM, PTPRU, PTRH1, PTTG1, PURB, PUS1, PXK, PYHIN1, QKI, QPCT, QPRT, QTMAN, R3HCC1, RAB11FIP5, RAB21, RAB27A, RAB27B, RAB33A, RAB37, RAB40B, RAB6B, RABEP2, RACGAP1, RAD51C, RAD54L, RAD9A, RALGAPB, RALGDS, RALGPS1, RAP2A, RAPGEF1, RAPH1, RASA1, RASAL3, RASD1, RASGEF1A, RASSF1, RBM14, RBM20, RBM22, RBM44, RBM4B, RC3H2, RCAN1, RCAN2, RCCD1, RCHY1, RDH10, REC8, REEP2, REEP5, REL, RELT, RETREG2, RETSAT, RFTN2, RFX1, RGPD2, RGS9, RHBDF2, RHEBL1, RHOB, RHOU, RHOXF1, RIBC1, RIC8A, RILP, RIMS3, RIN2, RIOK1, RLIG1, RMI2, RMND5A, RNF103, RNF122, RNF169, RNF19A, RNF19B, RNF207, RNF215, RNF227, RNF31, RNF38, RNF8, RNPEPL1, ROCK2, ROR2, RPA4, RPL36A-HNRNPH2, RPL39L, RRAS2, RRBP1, RSKR, RSU1, RTEL1, RTL5, RTP4, RUBCN, RUFY1, RUNDC1, RUNX3, RWDD2B, RXRA, RYBP, S100A13, S100A2, S100A4, S100A6, S100A8, S100P, S1PR5, SAC3D1, SAMD1, SAMD3, SAMD4B, SANBR, SAP130, SASS6, SAXO4, SCD5, SCRIB, SDCBP2, SDSL, SEC22C, SEC24A, SEC24D, SEL1L3, SELENOS, SEMA4A, SEMA4C, SENP3, SEPTIN10, SEPTIN4, SERAC1, SERF1A, SERF1B, SERP2, SERPINB6, SERPINB8, SERPINE1, SERPINI1, SERTAD1, SERTAD3, SETD4, SETD9, SFMBT2, SGCD, SGCE, SGPL1, SGPP1, SH2B2, SH2B3, SH2D1A, SH3BGRL2, SH3BGRL3, SH3RF1, SHCBP1, SHISA4, SHPK, SIDT2, SIGLEC6, SIK1, SIPA1, SIRT1, SIRT5, SIRT6, SIRT7, SKI, SKIC3, SKIL, SKP2, SLA2, SLAIN2, SLAMF7, SLAMF8, SLC10A3, SLC11A2, SLC15A4, SLC16A4, SLC1A4, SLC1A7, SLC22A15, SLC23A2, SLC25A1, SLC25A14, SLC25A15, SLC25A24, SLC25A28, SLC25A29, SLC25A35, SLC25A4, SLC26A6, SLC27A3, SLC29A2, SLC2A8, SLC30A1, SLC30A3, SLC31A1, SLC33A1, SLC35B1, SLC35D1, SLC35D2, SLC37A1, SLC37A3, SLC38A9, SLC39A3, SLC43A2, SLC44A1, SLC47A1, SLC4A4, SLC4A5, SLC61A1, SLC66A2, SLC6A8, SLC71A2, SLC75A1, SLC7A5, SLC9A8, SMAD7, SMIM18, SMIM29, SMIM3, SMIM33, SMKR1, SMPD3, SMUG1, SNAPC4, SNRNP27, SNTB1, SNTB2, SNX30, SNX5, SOCS7, SORBS1, SOWAHD, SOX13, SOX15, SPACDR, SPATA2, SPATA33, SPATA6L, SPDYE1, SPDYE16, SPDYE2, SPHK2, SPIN4, SPIRE1, SPMIP4, SPMIP8, SPNS2, SPOPL, SPR, SPRED1, SPRING1, SPRY1, SPRY2, SPSB2, SPSB3, SPTBN5, SPTSSA, SRA1, SRD5A1, SRF, SRGAP2, SRPK1, SRR, SRRM5, SRRT, SRXN1, SSBP3, SSBP4, SSH1, SSH3, ST3GAL4, ST3GAL5, ST6GALNAC2, ST8SIA1, ST8SIA6, STAM2, STARD9, STAT4, STIMATE, STK17A, STK38L, STRN4, STX3, SUFU, SULT1A1, SULT1A3, SUOX, SUPT6H, SURF1, SURF2, SUV39H2, SV2A, SYAP1, SYCE1L, SYCE2, SYCP3, SYNE1, SYNGR1, SYNGR3, SYNM, SYTL2, SYTL3, TAF10, TAF13, TAF5, TAGLN, TANGO2, TAOK2, TAP2, TASOR2, TATDN2, TBC1D10B, TBC1D2, TBC1D20, TBC1D22A, TBC1D23, TBC1D2B, TBC1D31, TBC1D9B, TBKBP1, TBL1X, TBL1XR1, TBX1, TBX21, TCAIM, TCAP, TCEANC, TCEANC2, TCERG1L, TCF7L1, TCL1A, TCN2, TEC, TEDC1, TEN1, TENM1, TENT4B, TENT5C, TEPSIN, TERF1, TERF2, TESC, TESK1, TET2, TET3, TFCP2, TFCP2L1, TFEB, TFEC, TG, TGFA, TGFB1, TGFB1I1, TGFB3, TGFBI, TGFBR1, TGFBR3, TGFBR3L, TGIF2-RAB5IF, TGM1, THAP12, THOP1, THRA, THSD8, TICRR, TIGIT, TIMM17A, TK2, TLCD1, TLE3, TLE6, TLN1, TM4SF19, TM6SF1, TMC4, TMCC3, TMEM106A, TMEM117, TMEM120A, TMEM127, TMEM143, TMEM176B, TMEM181, TMEM182, TMEM184C, TMEM229B, TMEM267, TMEM273, TMEM38B, TMEM62, TMEM64, TMPRSS3, TMTC3, TNFRSF12A, TNFRSF13C, TNFRSF9, TNFSF14, TNFSF9, TNIP3, TNKS, TNNT3, TNPO3, TNRC18, TNRC6C, TOLLIP, TOMM40L, TOR2A, TOX, TP53BP2, TP53I11, TP53I3, TP53INP2, TP53RK, TP73, TPM2, TPRG1, TPRG1L, TPST2, TPX2, TRAF2, TRAPPC10, TRARG1, TREM1, TRIB3, TRIM13, TRIM17, TRIM26, TRIM68, TRIM7, TRIOBP, TRMT5, TRMU, TRPC1, TRPM7, TRPS1, TSHZ1, TSPAN33, TSPOAP1, TSR3, TSSK3, TTC16, TTC21A, TTC31, TTC36, TTC38, TTI2, TTLL7, TTN, TUBA4B, TUBB2A, TUBB4B, TUBG2, TUBGCP6, TUSC2, TWSG1, TXNDC11, TXNDC5, UACA, UAP1, UBA6, UBAP2, UBE2A, UBE2Q1, UBE2Q2, UBE2W, UBE2Z, UBR2, UBTD1, UGCG, UGDH, UGGT1, ULK1, UNC119B, UNC93B1, UNG, USP12, USP13, USP21, USP24, USP27X, USP28, USP35, USP42, USP45, USP49, USP51, UTP3, UTP6, VAMP7, VANGL1, VARS2, VASH1, VAV2, VCAM1, VCL, VCPKMT, VIPR2, VKORC1, VLDLR, VPS18, VPS35L, VPS37D, VSIG10, VSIG10L, VSIG4, VSIG8, VWDE, WDHD1, WDR19, WDR31, WDR47, WDR55, WDR91, WDR97, WDTC1, WHRN, WIPF2, WNT10B, WNT9A, WRNIP1, WSCD1, XCL1, XCL2, XPNPEP2, XPO6, XRRA1, XYLT2, YES1, YPEL1, YPEL4, YY1, ZBED1, ZBED4, ZBTB37, ZBTB38, ZBTB44, ZBTB48, ZBTB7A, ZC3H6, ZCCHC14, ZCCHC2, ZDBF2, ZDHHC14, ZDHHC2, ZDHHC20, ZDHHC23, ZDHHC24, ZDHHC3, ZDHHC5, ZEB2, ZFHX2, ZFP57, ZFP69B, ZFP92, ZFYVE1, ZFYVE19, ZFYVE26, ZHX2, ZKSCAN5, ZKSCAN7, ZMYM3, ZMYM5, ZMYND19, ZNF117, ZNF124, ZNF16, ZNF175, ZNF182, ZNF185, ZNF19, ZNF208, ZNF224, ZNF225, ZNF230, ZNF25, ZNF254, ZNF275, ZNF282, ZNF287, ZNF296, ZNF316, ZNF317, ZNF319, ZNF324B, ZNF334, ZNF335, ZNF383, ZNF396, ZNF432, ZNF438, ZNF442, ZNF484, ZNF500, ZNF507, ZNF513, ZNF517, ZNF528, ZNF532, ZNF540, ZNF546, ZNF561, ZNF564, ZNF566, ZNF572, ZNF587B, ZNF596, ZNF607, ZNF613, ZNF615, ZNF616, ZNF624, ZNF625, ZNF628, ZNF639, ZNF658, ZNF66, ZNF660, ZNF664, ZNF670, ZNF682, ZNF683, ZNF692, ZNF70, ZNF710, ZNF74, ZNF749, ZNF776, ZNF777, ZNF778, ZNF81, ZNF831, ZNF843, ZNF845, ZNF850, ZNF853, ZNF888, ZNF93, ZNRD2, ZRANB1, ZSCAN12, ZSCAN2, ZSCAN21, ZSCAN23, ZSCAN9, ZSWIM6, ZSWIM9
Column: pnas.2116427118.sd08.xlsx-Sheet1-Cluster_14

Genes (137): ACP5, ADGRG1, AFAP1L2, AKAP5, ALOX5AP, ANXA5, APOBEC3C, ATP6V1C2, BST2, BTLA, CCL3, CCL4, CCND2, CD200, CD200R1, CD27, CD2BP2, CD38, CD63, CD7, CD82, CDK2AP2, CHST12, CKS2, COTL1, COX5A, CREG1, CREM, CSF1, CTLA4, CTSD, CXCL13, CXCR6, DDIT4, DNPH1, DTHD1, DUSP4, DYNLL1, ENTPD1, FABP5, FASLG, FKBP1A, FKBP5, FUT8, GALM, GPR25, GZMB, HAVCR2, HLA-DMA, HLA-DRA, HLA-DRB5, HMGN1, HMGN3, ICOS, ID2, ID3, IDH2, IFI35, IFNG, IGFLR1, IL21, IL2RB, IL6ST, IRAG2, ISG15, ITGAE, ITM2A, ITPR1, KRT81, KRT86, LAG3, LAYN, LIMS1, LYST, MS4A6A, MTHFD1, MTHFD2, MYO1E, MYO7A, NAB1, NAP1L4, NDFIP2, NR3C1, PARK7, PDCD1, PDIA6, PHLDA1, PKM, PRDM1, PRDX3, PRDX5, PRF1, PRKAR1A, PSMB3, PSMC3, PSMD4, PSMD8, PTPN13, PTTG1, RAB27A, RALGDS, RANBP1, RBPJ, RGS1, RGS2, RNF19A, SAMSN1, SARDH, SIRPG, SIT1, SMCO4, SNAP47, SNRPB, SNX9, SRGN, STAT3, STMN1, SYNGR2, TIGIT, TMEM243, TNFRSF18, TNFRSF1B, TNFRSF9, TNFSF8, TNIP3, TOX, TPI1, TRAFD1, UBE2F, UBE2L6, VAPA, VCAM1, VSIR, WARS1, YARS1, YWHAQ, ZBED2
Column: pnas.2116427118.sd09.xlsx-ANOVA_all_immune_cells_SFRvsLFR-Gene_symbol; pnas.2116427118.sd10.xlsx-ANOVA_CD4T_cells_SFR_vs_LFR-Gene_symbol

Genes (136): ACP5, ADGRG1, AFAP1L2, AKAP5, ALOX5AP, ANXA5, APOBEC3C, ATP6V1C2, BST2, BTLA, CCL3, CCL4, CCND2, CD200, CD27, CD2BP2, CD38, CD63, CD7, CD82, CDK2AP2, CHST12, CKS2, COTL1, COX5A, CREG1, CREM, CSF1, CTLA4, CTSD, CXCL13, CXCR6, DDIT4, DNPH1, DTHD1, DUSP4, DYNLL1, ENTPD1, FABP5, FASLG, FKBP1A, FKBP5, FUT8, GALM, GPR25, GZMB, HAVCR2, HLA-DMA, HLA-DRA, HLA-DRB5, HMGN1, HMGN3, ICOS, ID2, ID3, IDH2, IFI35, IFNG, IGFLR1, IL21, IL2RB, IL6ST, IRAG2, ISG15, ITGAE, ITM2A, ITPR1, KRT81, KRT86, LAG3, LAYN, LIMS1, LYST, MS4A6A, MTHFD1, MTHFD2, MYO1E, MYO7A, NAB1, NAP1L4, NDFIP2, NR3C1, PARK7, PDCD1, PDIA6, PHLDA1, PKM, PRDM1, PRDX3, PRDX5, PRF1, PRKAR1A, PSMB3, PSMC3, PSMD4, PSMD8, PTPN13, PTTG1, RAB27A, RALGDS, RANBP1, RBPJ, RGS1, RGS2, RNF19A, SAMSN1, SARDH, SIRPG, SIT1, SMCO4, SNAP47, SNRPB, SNX9, SRGN, STAT3, STMN1, SYNGR2, TIGIT, TMEM243, TNFRSF18, TNFRSF1B, TNFRSF9, TNFSF8, TNIP3, TOX, TPI1, TRAFD1, UBE2F, UBE2L6, VAPA, VCAM1, VSIR, WARS1, YARS1, YWHAQ, ZBED2
Column: pnas.2116427118.sd09.xlsx-EXHAUSTION_Markers-Gene_Symbol

Genes (193): ABCA3, ABCB11, ABCG4, ACSM2B, ACSS3, ADAM22, ADGRB1, AGBL1, AGXT, ANKRD26, ANKRD30BL, ARSF, ASTN1, ATG14, ATP10B, BCOR, CACNA1B, CACNA2D4, CAND1, CARD8, CBFB, CCKAR, CCL16, CDC42, CEBPA, CEP170, CERK, CFAP77, CNTN5, CNTN6, COL12A1, COL7A1, CPAMD8, CSMD3, CTSZ, DAAM1, DAAM2, DAXX, DCAF1, DCDC2B, DCSTAMP, DHX32, DIP2C, DNAH6, DNASE2B, DNM2, DNMT3A, DOCK5, DPF2, EIF2AK4, ELANE, ELF4, EPHA3, ESRRG, ETV6, FAM186A, FAM227A, FAM89B, FGF8, FLT3, FOXP1, FREM2, FRMD3, FRMD8, FZD1, GABBR1, GABRR1, GATA2, GLI1, GNAI2, GPRC6A, GRXCR1, GSE1, GUCY2D, HEATR4, HECW1, HELZ2, HOXA3, HPS5, HTATIP2, IDH1, IDH2, IGF2R, IKBKB, IL31RA, IRS2, KCNK13, KDR, KHDC1L, KIAA1217, KIT, KPRP, KRAS, KSR2, LGSN, LHX9, MAPK1, MT-CO1, MT-ND4, MTMR3, MUC16, MUC5B, MYC, MYEOV, MYH1, MYH14, NAP1L4, NEB, NEFH, NFE2, NINL, NMNAT2, NPM1, NRAS, NUDT1, NUMA1, OLFML3, OR51I1, OR5AS1, P4HTM, PAFAH2, PARM1, PAX2, PAX3, PCDHA3, PHC3, PHF6, PIAS3, PIP4P2, PKP4, PLA2G4C, PLA2G4D, POLR1C, PON1, POU5F1B, PPIC, PPP2R2C, PRAME, PRDM16, PRKDC, PTPN11, PTPRS, RAD21, RFC3, RGS7, RPS3A, RUNX1T1, SAMD7, SAP130, SCG2, SEPTIN4, SF3B1, SHANK1, SHC1, SI, SLC12A3, SLC1A1, SLC27A6, SLC4A7, SMC3, SPSB1, SPTBN2, STAG2, SV2C, SYNE3, TAF3, TBX18, TET2, TIMM17B, TMEM144, TMTC2, TNIK, TONSL, TRPM3, TRPM7, TSHZ2, TTN, U2AF1, USH2A, USP9X, VPS13B, VPS13C, VSTM4, WAC, WEE1, WT1, XRCC3, ZDBF2, ZNF254, ZNF420, ZNF491, ZNF687, ZNF74
Column: pnas.2116427118.sd13.xlsx-ClassI-Gene

Genes (48): ANKRD26, BACH2, BCOR, BMP10, CACNA1E, CAPN6, CCKAR, CDC42, CNTNAP4, DCSTAMP, DIP2C, DNAH6, DNMT3A, ESRRG, FLT3, FZD1, GABRR1, GATA2, GPRC6A, GRAP2, IGSF5, IKBKB, IL31RA, IMPG2, IRS2, KDR, MT-CO1, MYC, NAPSA, NMNAT2, NPM1, OR5AS1, OR5K3, P4HTM, POLR1C, POU5F1B, PPP1R10, RFC3, SLC1A1, SLC27A6, SLC44A4, SOHLH1, SRSF2, TET2, TMTC2, TRPM7, TSPYL5, WNK4
Column: pnas.2116427118.sd13.xlsx-ClassII-Gene

Genes (126): APEX1, APEX2, ATM, ATR, ATRIP, BLM, BRCA1, BRCA2, CCNH, CDK7, CETN2, CHAF1A, CHEK1, CHEK2, CLK2, DCLRE1A, DDB1, DMC1, DUT, EME2, ENDOV, ERCC1, ERCC2, ERCC4, ERCC5, ERCC6, EXO1, FAAP20, FAAP24, FAN1, FANCA, FANCB, FANCC, FANCD2, FANCE, FANCF, FANCL, FANCM, GEN1, GTF2H1, GTF2H2, GTF2H3, GTF2H4, H2AX, HELQ, HUS1, LIG1, LIG3, LIG4, MBD4, MDC1, MGMT, MLH1, MLH3, MMS19, MNAT1, MPG, MRE11, MSH2, MSH3, MSH4, MSH5, MSH6, MUS81, NEIL1, NEIL2, NEIL3, NUDT1, OGG1, PARP1, PCNA, PER1, PMS1, PMS2, PNKP, POLB, POLD1, POLE, POLG, POLH, POLL, POLM, POLQ, PRKDC, PRPF19, RAD1, RAD18, RAD23A, RAD23B, RAD50, RAD51, RAD51B, RAD51D, RAD52, RAD54B, RAD54L, RAD9A, RECQL4, RECQL5, RIF1, RNF168, RNF4, RNF8, RPA1, RPA2, RPA3, RPA4, SHPRH, SMUG1, SPO11, TDG, TDP1, TOPBP1, TP53, TREX1, TREX2, UBE2B, UNG, WRN, XPA, XPC, XRCC1, XRCC2, XRCC3, XRCC4, XRCC6
Column: pnas.2116427118.sd04.xlsx-Sheet1-Gene_Symbol

Paper: PMC8673586 (part 6 of 6)
